Gene lists read by software from the paper's tables and supplementary files (Rummagene). Names were converted to human gene symbols, whatever the organism studied; row order is not kept.

Genes (19): ADAD1 ADAD2 ADAR ADARB1 ADARB2 ADAT1 ADAT2 ADAT3 AICDA APOBEC1 APOBEC2 APOBEC3A APOBEC3B APOBEC3C APOBEC3D APOBEC3F APOBEC3G APOBEC3H APOBEC4
Column: 41598_2025_Article_169.nxml-Table_1-Gene

Paper: PMC12095616
